Paper: PMC11557338
Source: Rummagene, which extracts columns of genes from supplementary tables. Genes are given as human symbols even where the study used another organism, and not in the table's order.

Column: DataSheet1.docx-0-Target_antigen
Genes (7): CD14, CD19, CD4, CD69, CD8A, NCAM1, PTPRC
